Paper: PMC10360078 (part 4 of 7)
Source: Rummagene, which extracts columns of genes from supplementary tables. Genes are given as human symbols even where the study used another organism, and not in the table's order.

Column: NRR-18-2482_Suppl1.pdf-345-Unnamed_0; NRR-18-2482_Suppl1.pdf-345-Unnamed_15
Caption: Differentially expressed genes identified in this study (CSCI_4w vs. sham)
Genes (9): BRWD1 PBX1 NR2F2 LSAMP SP1 UBE2L3 P4HB ZFP36L1 PCGF3

Column: NRR-18-2482_Suppl1.pdf-346-Unnamed_0; NRR-18-2482_Suppl1.pdf-346-Unnamed_15
Caption: Differentially expressed genes identified in this study (CSCI_4w vs. sham)
Genes (8): ASPNAT IKZF1 YTHDF3 POU3F1 NRG3 MOSMO KCNIP4 MORF4L1

Column: NRR-18-2482_Suppl1.pdf-347-Unnamed_0; NRR-18-2482_Suppl1.pdf-347-Unnamed_15
Caption: Differentially expressed genes identified in this study (CSCI_4w vs. sham)
Genes (7): DNAH14 AIDA BCAP31 BICD2 SLITRK2 AGBL4 PTCH1

Column: NRR-18-2482_Suppl1.pdf-348-Unnamed_0; NRR-18-2482_Suppl1.pdf-348-Unnamed_15
Caption: Differentially expressed genes identified in this study (CSCI_4w vs. sham)
Genes (9): RGS7BP KLHL32 ZNRF1 KPNA4 PABPC1L2A PCLO NKRF BCL9L PPP1CC

Column: NRR-18-2482_Suppl1.pdf-349-Unnamed_0; NRR-18-2482_Suppl1.pdf-349-Unnamed_15
Caption: Differentially expressed genes identified in this study (CSCI_4w vs. sham)
Genes (9): MAPT TEAD1 UBE2H CARMIL3 FOXD2 MYT1L ZDHHC17 PDE2A GPATCH8

Column: NRR-18-2482_Suppl1.pdf-350-Unnamed_0; NRR-18-2482_Suppl1.pdf-350-Unnamed_15
Caption: Differentially expressed genes identified in this study (CSCI_4w vs. sham)
Genes (10): FNBP1 NAP1L1 VSTM2B RSBN1L MITF DCC RNF220 SESTD1 MAGI2 LHFPL3

Column: NRR-18-2482_Suppl1.pdf-351-Unnamed_0; NRR-18-2482_Suppl1.pdf-351-Unnamed_15
Caption: Differentially expressed genes identified in this study (CSCI_4w vs. sham)
Genes (9): TET3 COL4A5 PABIR1 ARL4C EYS ZFTRAF1 PTMA USP7 UBQLN2

Column: NRR-18-2482_Suppl1.pdf-352-Unnamed_0; NRR-18-2482_Suppl1.pdf-352-Unnamed_15
Caption: Differentially expressed genes identified in this study (CSCI_4w vs. sham)
Genes (9): FOCAD ZC3H6 ZNF383 DCUN1D3 GTF2F2 COL25A1 TUBB4B NHS IER5L

Column: NRR-18-2482_Suppl1.pdf-353-Unnamed_0; NRR-18-2482_Suppl1.pdf-353-Unnamed_15
Caption: Differentially expressed genes identified in this study (CSCI_4w vs. sham)
Genes (11): S100A16 VWC2 FAM78B NKAIN2 RALGAPA2 SUMO2 ZDHHC9 SHISA6 SRSF10 MTF1 NBR1

Column: NRR-18-2482_Suppl1.pdf-354-Unnamed_0; NRR-18-2482_Suppl1.pdf-354-Unnamed_15
Caption: Differentially expressed genes identified in this study (CSCI_4w vs. sham)
Genes (12): SRGAP3 PTPRT KAZN HMGB1 LIN54 ARID2 PCDH18 STK40 H1-0 JPT1 MYT1 MSL1

Column: NRR-18-2482_Suppl1.pdf-355-Unnamed_0; NRR-18-2482_Suppl1.pdf-355-Unnamed_15
Caption: Differentially expressed genes identified in this study (CSCI_4w vs. sham)
Genes (7): TUBB NLGN3 LCOR ZNF493 ZBTB44 GRM7 SLC35F1

Column: NRR-18-2482_Suppl1.pdf-356-Unnamed_0; NRR-18-2482_Suppl1.pdf-356-Unnamed_15
Caption: Differentially expressed genes identified in this study (CSCI_4w vs. sham)
Genes (10): MYO18A PLXNB2 SLC6A9 TCF4 TSC22D2 TRAPPC2 ESRRG MYO6 HDAC2 PRPF40A

Column: NRR-18-2482_Suppl1.pdf-357-Unnamed_0; NRR-18-2482_Suppl1.pdf-357-Unnamed_15
Caption: Differentially expressed genes identified in this study (CSCI_4w vs. sham)
Genes (11): PPTC7 TLE1 TRAPPC4 POU3F4 ZFP62 VKORC1L1 NF1 ILRUN STRN3 MAML3 CD47

Column: NRR-18-2482_Suppl1.pdf-358-Unnamed_0; NRR-18-2482_Suppl1.pdf-358-Unnamed_15
Caption: Differentially expressed genes identified in this study (CSCI_4w vs. sham)
Genes (9): DYNC1H1 SCN8A METTL9 ZNF398 GMFB MAFG SLC6A17 PCBP2 ARHGEF12

Column: NRR-18-2482_Suppl1.pdf-359-Unnamed_0
Caption: Differentially expressed genes identified in this study (CSCI_4w vs. sham)
Genes (8): TRIM33 SND1 SYNGAP1 NOL4L ZNF655 HNRNPAB GTF2E2 DDI2

Column: NRR-18-2482_Suppl1.pdf-359-Unnamed_15
Caption: Differentially expressed genes identified in this study (CSCI_4w vs. sham)
Genes (9): SYNGAP1 TRIM33 ZNF655 GTF2E2 HNRNPAB SND1 ZFHX3 DDI2 NOL4L

Column: NRR-18-2482_Suppl1.pdf-360-Unnamed_0; NRR-18-2482_Suppl1.pdf-360-Unnamed_15
Caption: Differentially expressed genes identified in this study (CSCI_4w vs. sham)
Genes (7): PHF2 KLHL14 MYH6 DPP4 FAR1 SPTAN1 MYO5A

Column: NRR-18-2482_Suppl1.pdf-361-Unnamed_0; NRR-18-2482_Suppl1.pdf-361-Unnamed_15
Caption: Differentially expressed genes identified in this study (CSCI_4w vs. sham)
Genes (11): MBP CYRIA HIBCH RPS4X PSAP CHSY3 ZNF71 RPL37A PRIM1 HOXC6 S100A6

Column: NRR-18-2482_Suppl1.pdf-362-Unnamed_0; NRR-18-2482_Suppl1.pdf-362-Unnamed_15
Caption: Differentially expressed genes identified in this study (CSCI_4w vs. sham)
Genes (10): HOXC4 CACNA1E TFDP1 ZNF442 SZT2 HELZ ZKSCAN8 STYX QRICH1 MIER1

Column: NRR-18-2482_Suppl1.pdf-363-Unnamed_0; NRR-18-2482_Suppl1.pdf-363-Unnamed_15
Caption: Differentially expressed genes identified in this study (CSCI_4w vs. sham)
Genes (6): SPRED2 ASPH NRARP OGA WWP2 PIM3

Column: NRR-18-2482_Suppl1.pdf-364-Unnamed_0; NRR-18-2482_Suppl1.pdf-364-Unnamed_15
Caption: Differentially expressed genes identified in this study (CSCI_4w vs. sham)
Genes (6): TLK1 YTHDF2 KLHL9 LRBA ZNF480 MDM4

Column: NRR-18-2482_Suppl1.pdf-365-Unnamed_0
Caption: Differentially expressed genes identified in this study (CSCI_4w vs. sham)
Genes (6): DLL1 SLC9A6 ANKRD13B CALM1 STK39 NCOA6

Column: NRR-18-2482_Suppl1.pdf-365-Unnamed_15
Caption: Differentially expressed genes identified in this study (CSCI_4w vs. sham)
Genes (8): SLC9A6 CALM1 DLL1 ANKRD13B MT-CO2 NCOA6 STK39 MT-ND6

Column: NRR-18-2482_Suppl1.pdf-366-Unnamed_0
Caption: Differentially expressed genes identified in this study (CSCI_4w vs. sham)
Genes (7): LDB1 ZNF652 EPS8L3 CTR9 RPL10A LRRTM3 SLC5A3

Column: NRR-18-2482_Suppl1.pdf-366-Unnamed_15
Caption: Differentially expressed genes identified in this study (CSCI_4w vs. sham)
Genes (9): LDB1 SLC5A3 LRRTM3 CTR9 MT-ND2 RPL10A ZNF652 EPS8L3 MT-CYB

Column: NRR-18-2482_Suppl1.pdf-367-Unnamed_0
Caption: Differentially expressed genes identified in this study (CSCI_4w vs. sham)
Genes (6): MTOR ZNF521 TMEM184B CNOT7 FAM169A SCAMP5

Column: NRR-18-2482_Suppl1.pdf-367-Unnamed_15
Caption: Differentially expressed genes identified in this study (CSCI_4w vs. sham)
Genes (7): TMEM184B MTOR ZNF521 MT-ND5 SCAMP5 FAM169A CNOT7

Column: NRR-18-2482_Suppl1.pdf-368-Unnamed_0
Caption: Differentially expressed genes identified in this study (CSCI_4w vs. sham)
Genes (11): TOX BRINP2 FOXJ3 GK DCAF12 DENND4B OPA1 RYR3 SELENOT SELENOM HMGN2

Column: NRR-18-2482_Suppl1.pdf-368-Unnamed_15
Caption: Differentially expressed genes identified in this study (CSCI_4w vs. sham)
Genes (12): HMGN2 MT-CO1 SELENOT DCAF12 RYR3 OPA1 FOXJ3 GK DENND4B SELENOM BRINP2 TOX

Column: NRR-18-2482_Suppl1.pdf-369-Unnamed_0
Caption: Differentially expressed genes identified in this study (CSCI_4w vs. sham)
Genes (5): ATG9A MAP3K3 TOP1 POU3F3 CAPZA2

Column: NRR-18-2482_Suppl1.pdf-369-Unnamed_15
Caption: Differentially expressed genes identified in this study (CSCI_4w vs. sham)
Genes (8): CAPZA2 MT-ND1 MT-ND4 MAP3K3 MT-ATP6 POU3F3 TOP1 ATG9A

Column: NRR-18-2482_Suppl1.pdf-370-Unnamed_0
Caption: Differentially expressed genes identified in this study (CSCI_4w vs. sham)
Genes (8): DMD PLPP4 NOS1AP ZFP2 SGMS1 CAPN8 INF2 RORB

Column: NRR-18-2482_Suppl1.pdf-370-Unnamed_15
Caption: Differentially expressed genes identified in this study (CSCI_4w vs. sham)
Genes (9): NOS1AP DMD ZFP2 RORB MT-CO3 PLPP4 CAPN8 INF2 SGMS1

Column: NRR-18-2482_Suppl1.pdf-371-Unnamed_0; NRR-18-2482_Suppl1.pdf-371-Unnamed_15
Caption: Differentially expressed genes identified in this study (CSCI_4w vs. sham)
Genes (8): MAFB GIGYF2 MACO1 ZDHHC18 SYS1 BMPR2 RUFY2 LRRC73

Column: NRR-18-2482_Suppl1.pdf-372-Unnamed_0; NRR-18-2482_Suppl1.pdf-372-Unnamed_15
Caption: Differentially expressed genes identified in this study (CSCI_4w vs. sham)
Genes (8): RXRB BRD2 NOTCH4 COL11A2 NEU1 PBX2 HSPA1A SLC44A4

Column: NRR-18-2482_Suppl1.pdf-373-Unnamed_0; NRR-18-2482_Suppl1.pdf-373-Unnamed_15
Caption: Differentially expressed genes identified in this study (CSCI_4w vs. sham)
Genes (8): BAG6 HLA-F PPP1R10 DDR1 NALF1 MBD5 PRRC2A RACK1

Column: NRR-18-2482_Suppl1.pdf-374-Unnamed_0; NRR-18-2482_Suppl1.pdf-374-Unnamed_15
Caption: Differentially expressed genes identified in this study (CSCI_4w vs. sham)
Genes (11): GABBR1 ZBTB48 ATXN2 TRIM27 SNX2 RANBP17 ACCSL ZBTB10 LRRC10B PDE7A TMEM240

Column: NRR-18-2482_Suppl1.pdf-375-Unnamed_0; NRR-18-2482_Suppl1.pdf-375-Unnamed_15
Caption: Differentially expressed genes identified in this study (CSCI_4w vs. sham)
Genes (9): DPF3 ANKRD28 VGLL3 TMSB4X CCDC85C RAB12 ITSN1 CNEP1R1 IPO7

Column: NRR-18-2482_Suppl1.pdf-379-Unnamed_0; NRR-18-2482_Suppl1.pdf-379-Unnamed_15
Caption: Differentially expressed genes identified in this study (CSCI_4w vs. sham)
Genes (5): ZSWIM8 PPME1 CSNK1E STARD10 GALT

Column: NRR-18-2482_Suppl1.pdf-380-Unnamed_0; NRR-18-2482_Suppl1.pdf-380-Unnamed_15
Caption: Differentially expressed genes identified in this study (CSCI_4w vs. sham)
Genes (5): TMEM167B DDX3X SCRT2 UBE2QL1 ZNF407

Column: NRR-18-2482_Suppl1.pdf-382-Unnamed_0; NRR-18-2482_Suppl1.pdf-382-Unnamed_15
Caption: Differentially expressed genes identified in this study (CSCI_4w vs. sham)
Genes (7): PLXNA4 VAMP2 TAFA5 PPP3R1 CCNL2 UBA52 PPP2R2A

Column: NRR-18-2482_Suppl1.pdf-405-Unnamed_0; NRR-18-2482_Suppl1.pdf-405-Unnamed_15
Caption: Differentially expressed genes identified in this study (CSCI_4w vs. sham)
Genes (7): TMEM178B ZNF865 SCRT1 OTUD7B SEC22B DYNLL2 GAN

Column: NRR-18-2482_Suppl1.pdf-410-Unnamed_15
Caption: Differentially expressed genes identified in this study (CSCI_4w vs. sham)
Genes (5): PIP4K2B SRCIN1 DACH1 MARCKS ORAI1

Column: NRR-18-2482_Suppl2.pdf-0-Unnamed_0; NRR-18-2482_Suppl2.pdf-0-Unnamed_14
Caption: Differentially expressed genes identified in this study (CSCI_8w vs. sham)
Genes (12): CFLAR M6PR NFYA CYP26B1 DPM1 LAP3 DBNDD1 ANKIB1 RBM5 KRIT1 NDUFAF7 GCLC

Column: NRR-18-2482_Suppl2.pdf-1-Unnamed_0; NRR-18-2482_Suppl2.pdf-1-Unnamed_14
Caption: Differentially expressed genes identified in this study (CSCI_8w vs. sham)
Genes (11): KDM1A RBM6 ARF5 FKBP4 POLDIP2 PDK4 NDUFAB1 SLC7A2 ARX MTMR7 ST7

Column: NRR-18-2482_Suppl2.pdf-2-Unnamed_0; NRR-18-2482_Suppl2.pdf-2-Unnamed_14
Caption: Differentially expressed genes identified in this study (CSCI_8w vs. sham)
Genes (13): DHX33 PRKAR2B CREBBP KMT2E CDC27 IBTK LAMP2 POLR2J SLC25A5 MYCBP2 SKAP2 ATOSB ZFX

Column: NRR-18-2482_Suppl2.pdf-3-Unnamed_0; NRR-18-2482_Suppl2.pdf-3-Unnamed_14
Caption: Differentially expressed genes identified in this study (CSCI_8w vs. sham)
Genes (14): GTF2IRD1 TAC1 ETV1 ZNF263 IFRD1 TNFRSF12A SPATA20 RALA ELAC2 CACNA1G TMEM132A AP2B1 CACNG3 KDM7A

Column: NRR-18-2482_Suppl2.pdf-4-Unnamed_0; NRR-18-2482_Suppl2.pdf-4-Unnamed_14
Caption: Differentially expressed genes identified in this study (CSCI_8w vs. sham)
Genes (14): TEAD3 CACNA2D2 ADIPOR2 TSR3 MARK4 MYLIP SCIN PAFAH1B1 CRAMP1 LUC7L SCN4A PNPLA4 PAX6 DNAJC11

Column: NRR-18-2482_Suppl2.pdf-5-Unnamed_0; NRR-18-2482_Suppl2.pdf-5-Unnamed_14
Caption: Differentially expressed genes identified in this study (CSCI_8w vs. sham)
Genes (15): SEC62 MPND JARID2 SYN1 NFIX REV3L MED24 RPS20 SPAG9 ADAM22 CSDE1 CDKL5 ST3GAL1 PSMB1 UBE3C

Column: NRR-18-2482_Suppl2.pdf-6-Unnamed_0; NRR-18-2482_Suppl2.pdf-6-Unnamed_14
Caption: Differentially expressed genes identified in this study (CSCI_8w vs. sham)
Genes (19): TSPAN9 BTBD7 ZNF207 RNF216 HIVEP2 RANBP9 IFFO1 TENM1 LYPLA2 AKAP8L MBTD1 CLCN6 SCMH1 FYN NISCH HHATL UQCRC1 IDS DYRK4

Column: NRR-18-2482_Suppl2.pdf-7-Unnamed_0; NRR-18-2482_Suppl2.pdf-7-Unnamed_14
Caption: Differentially expressed genes identified in this study (CSCI_8w vs. sham)
Genes (14): GABRA3 UBR7 EHD3 RABGAP1 EXTL3 CEP68 SEMA3B SYT7 MAP4K5 CALCOCO1 PPP5C PSMC4 DCN SLC7A14

Column: NRR-18-2482_Suppl2.pdf-8-Unnamed_0; NRR-18-2482_Suppl2.pdf-8-Unnamed_14
Caption: Differentially expressed genes identified in this study (CSCI_8w vs. sham)
Genes (13): MVP GPRC5A CLK1 MAMLD1 RNF14 CAPN1 ZMYND11 YAF2 UFL1 MTMR11 ANGEL1 MDH1 SLC25A39

Column: NRR-18-2482_Suppl2.pdf-9-Unnamed_0; NRR-18-2482_Suppl2.pdf-9-Unnamed_14
Caption: Differentially expressed genes identified in this study (CSCI_8w vs. sham)
Genes (9): BID CD74 PHLDB1 ISL1 NUDCD3 ATP2C1 XYLT2 ZRANB1 ATP1A2

Column: NRR-18-2482_Suppl2.pdf-10-Unnamed_0; NRR-18-2482_Suppl2.pdf-10-Unnamed_14
Caption: Differentially expressed genes identified in this study (CSCI_8w vs. sham)
Genes (15): ZDHHC6 GRAMD1B FHL1 NRXN3 AKAP11 SPAST ALAS1 RB1CC1 NCDN RTF2 RNF10 NDUFS1 GABRA1 PLEKHO1 SAMD4A

Column: NRR-18-2482_Suppl2.pdf-11-Unnamed_0; NRR-18-2482_Suppl2.pdf-11-Unnamed_14
Caption: Differentially expressed genes identified in this study (CSCI_8w vs. sham)
Genes (17): RRAGD EHD2 AGPAT4 MUSK PHF20 BRD9 TBPL1 SEC63 UBR2 HSF2 TOMM34 RABEP1 BCLAF1 POU2F2 CD44 ANK1 IKZF2

Column: NRR-18-2482_Suppl2.pdf-12-Unnamed_0
Caption: Differentially expressed genes identified in this study (CSCI_8w vs. sham)
Genes (13): FAM13B ARID4A PIAS1 MAP2K3 EIPR1 GRN SLC4A7 ATP6V0A1 GABARAPL2 TMSB10 ABCF2 SARS1 LRRC7

Column: NRR-18-2482_Suppl2.pdf-12-Unnamed_14
Caption: Differentially expressed genes identified in this study (CSCI_8w vs. sham)
Genes (12): GABARAPL2 ARID4A ABCF2 FAM13B PIAS1 SLC4A7 TMSB10 MAP2K3 ATP6V0A1 EIPR1 LRRC7 GRN

Column: NRR-18-2482_Suppl2.pdf-13-Unnamed_0; NRR-18-2482_Suppl2.pdf-13-Unnamed_14
Caption: Differentially expressed genes identified in this study (CSCI_8w vs. sham)
Genes (15): MYOM2 HOXC8 USP2 TRIO METTL1 VCL TUBG2 ZZZ3 STAU2 PSMA4 CDH1 VCAN INPP4A TNC CUL3

Column: NRR-18-2482_Suppl2.pdf-14-Unnamed_0; NRR-18-2482_Suppl2.pdf-14-Unnamed_14
Caption: Differentially expressed genes identified in this study (CSCI_8w vs. sham)
Genes (10): CTNNA1 GPM6B ADRB1 SPATA7 HSPA5 YTHDC2 AP2S1 JADE2 DCUN1D1 ZIC2

Column: NRR-18-2482_Suppl2.pdf-15-Unnamed_0; NRR-18-2482_Suppl2.pdf-15-Unnamed_14
Caption: Differentially expressed genes identified in this study (CSCI_8w vs. sham)
Genes (13): ATP6V1H TPR FAM120A RSF1 VPS13D ADAMTS6 CELF2 ROS1 R3HDM1 HDAC9 USP28 MAP4 ZNF800

Column: NRR-18-2482_Suppl2.pdf-16-Unnamed_0; NRR-18-2482_Suppl2.pdf-16-Unnamed_14
Caption: Differentially expressed genes identified in this study (CSCI_8w vs. sham)
Genes (9): LTBP1 NEXMIF HEXB VAMP3 ARID1B PPP1R3F DKK3 PTGER3 MAPK9

Column: NRR-18-2482_Suppl2.pdf-17-Unnamed_0; NRR-18-2482_Suppl2.pdf-17-Unnamed_14
Caption: Differentially expressed genes identified in this study (CSCI_8w vs. sham)
Genes (14): FOXN3 USE1 TTC17 HERPUD1 MPHOSPH9 CYBA PIK3CB NNAT HEBP2 AKR7A2 FHIP1B BCAR1 PLEKHA5 MRTO4

Column: NRR-18-2482_Suppl2.pdf-18-Unnamed_0; NRR-18-2482_Suppl2.pdf-18-Unnamed_14
Caption: Differentially expressed genes identified in this study (CSCI_8w vs. sham)
Genes (12): LY75 AP5M1 THRAP3 PTPRN FOXC1 FAM168A HHAT KIF1B MCF2L2 KCNQ1 PHPT1 ARID4B

Column: NRR-18-2482_Suppl2.pdf-19-Unnamed_0; NRR-18-2482_Suppl2.pdf-19-Unnamed_14
Caption: Differentially expressed genes identified in this study (CSCI_8w vs. sham)
Genes (14): TRAF1 ZFR PUM2 KMT2C RC3H2 NOP58 PKP2 SZRD1 DCBLD2 TAB2 CCDC85A KCNH2 CYFIP2 CUL1

Column: NRR-18-2482_Suppl2.pdf-20-Unnamed_0; NRR-18-2482_Suppl2.pdf-20-Unnamed_14
Caption: Differentially expressed genes identified in this study (CSCI_8w vs. sham)
Genes (14): SEC61A1 ATP11B CDK14 YIPF1 DGKG PPP1R12A LAMC2 PITHD1 ATP2B4 CAMK2B CROCC USP13 GDI2 NDC1

Column: NRR-18-2482_Suppl2.pdf-21-Unnamed_0; NRR-18-2482_Suppl2.pdf-21-Unnamed_14
Caption: Differentially expressed genes identified in this study (CSCI_8w vs. sham)
Genes (16): PRDM6 TBXAS1 CCAR1 SFSWAP GATB MPC1 NCKAP1 YBX3 PSD DNAJC25 WNK1 LZTS1 QSER1 CDK17 RIMBP2 MXD1

Column: NRR-18-2482_Suppl2.pdf-22-Unnamed_0; NRR-18-2482_Suppl2.pdf-22-Unnamed_14
Caption: Differentially expressed genes identified in this study (CSCI_8w vs. sham)
Genes (13): LIMCH1 TNK2 HAGH U2AF2 CS WAPL RPL18 GPBP1 EIF4B BICRA DGAT2 ELMO2 RNF4

Column: NRR-18-2482_Suppl2.pdf-23-Unnamed_0; NRR-18-2482_Suppl2.pdf-23-Unnamed_14
Caption: Differentially expressed genes identified in this study (CSCI_8w vs. sham)
Genes (10): HIPK2 NHERF2 ZNF76 BTBD1 TAF2 CDON SLC12A2 GNAI3 BLTP3A IPO5

Column: NRR-18-2482_Suppl2.pdf-24-Unnamed_0; NRR-18-2482_Suppl2.pdf-24-Unnamed_14
Caption: Differentially expressed genes identified in this study (CSCI_8w vs. sham)
Genes (16): YBX1 SLK SEC61A2 PPP2R5A SPEN PDIA5 CDK13 PKN2 ME1 ZC3H15 FOXJ2 SNAP91 NDUFB4 ERBB3 TRAM2 MAP2K4

Column: NRR-18-2482_Suppl2.pdf-25-Unnamed_0; NRR-18-2482_Suppl2.pdf-25-Unnamed_14
Caption: Differentially expressed genes identified in this study (CSCI_8w vs. sham)
Genes (15): MPPED2 SP100 KLF6 SPI1 CTNNA2 NEO1 MTFR1 TIE1 ARFGEF1 SMARCD1 FGFR2 PFKP PLPP1 MSANTD3 ELAVL1

Column: NRR-18-2482_Suppl2.pdf-26-Unnamed_0; NRR-18-2482_Suppl2.pdf-26-Unnamed_14
Caption: Differentially expressed genes identified in this study (CSCI_8w vs. sham)
Genes (15): PKM EVI5 TRO ROGDI IDH3G FTSJ1 OTUD5 INPP5A ROCK1 RHOA ACSL4 CACNB1 SYT1 MEF2A NAV3

Column: NRR-18-2482_Suppl2.pdf-27-Unnamed_0; NRR-18-2482_Suppl2.pdf-27-Unnamed_14
Caption: Differentially expressed genes identified in this study (CSCI_8w vs. sham)
Genes (14): KIF2A SDK2 KCNAB2 ATP11A FUNDC1 TRPC7 REEP1 ADGRF5 ERLEC1 LAPTM4A VPS35 DNAJA2 PSME4 IP6K2

Column: NRR-18-2482_Suppl2.pdf-28-Unnamed_0; NRR-18-2482_Suppl2.pdf-28-Unnamed_14
Caption: Differentially expressed genes identified in this study (CSCI_8w vs. sham)
Genes (12): HDHD5 SPTB MAPK6 PHRF1 MAOB RORA SLC44A1 PFN2 TGFBR3 FGF10 TMEM260 LRP6

Column: NRR-18-2482_Suppl2.pdf-29-Unnamed_0; NRR-18-2482_Suppl2.pdf-29-Unnamed_14
Caption: Differentially expressed genes identified in this study (CSCI_8w vs. sham)
Genes (13): RNF126 PTPN21 FSTL3 MNT EXOC5 PABPC1 NDST1 SMG6 POLB DGCR2 CAMK2A GBA2 CSNK2A2

Column: NRR-18-2482_Suppl2.pdf-30-Unnamed_0; NRR-18-2482_Suppl2.pdf-30-Unnamed_14
Caption: Differentially expressed genes identified in this study (CSCI_8w vs. sham)
Genes (14): ING3 SNX13 CDC42 MAP4K4 ATP2B1 OSBPL3 TCF3 ATP6AP1 RPL31 ARHGAP10 WDR1 DAZAP1 VASH1 TRIB2

Column: NRR-18-2482_Suppl2.pdf-31-Unnamed_0; NRR-18-2482_Suppl2.pdf-31-Unnamed_14
Caption: Differentially expressed genes identified in this study (CSCI_8w vs. sham)
Genes (15): PDCD2 UBE2D1 LNX1 CPSF1 TFRC SPEG SMC1A FAM50A TRPC5 PALS1 FAM3A ACTN1 PRKACA AFF4 ASIC4

Column: NRR-18-2482_Suppl2.pdf-32-Unnamed_0; NRR-18-2482_Suppl2.pdf-32-Unnamed_14
Caption: Differentially expressed genes identified in this study (CSCI_8w vs. sham)
Genes (13): SDHA AP1M1 FBXW11 MARK2 ACADVL SCARB1 HSD17B10 TRHDE PANX2 KDM5A DERL2 SMARCE1 LLGL2

Column: NRR-18-2482_Suppl2.pdf-33-Unnamed_0; NRR-18-2482_Suppl2.pdf-33-Unnamed_14
Caption: Differentially expressed genes identified in this study (CSCI_8w vs. sham)
Genes (11): TSG101 CLASP1 PPP2R2C NCBP3 EED MRPS34 NOTCH3 ST6GAL1 FRY PICALM SNCB

Column: NRR-18-2482_Suppl2.pdf-34-Unnamed_0; NRR-18-2482_Suppl2.pdf-34-Unnamed_14
Caption: Differentially expressed genes identified in this study (CSCI_8w vs. sham)
Genes (18): MARK3 RASAL2 NUAK1 ACAT1 ZNF532 ZZEF1 ATP2A3 DPP8 MGLL ARHGEF10L FOSL2 CACNG4 FNDC3B ZNF37A ACTB ZNF638 SLC25A3 EIF4G3

Column: NRR-18-2482_Suppl2.pdf-35-Unnamed_0; NRR-18-2482_Suppl2.pdf-35-Unnamed_14
Caption: Differentially expressed genes identified in this study (CSCI_8w vs. sham)
Genes (13): PAX2 KLHL20 SEC31B REXO2 KIFAP3 BCAP29 PAG1 RBMS2 BAZ2A NT5C2 DLG1 RAB7A ACACB

Column: NRR-18-2482_Suppl2.pdf-36-Unnamed_0; NRR-18-2482_Suppl2.pdf-36-Unnamed_14
Caption: Differentially expressed genes identified in this study (CSCI_8w vs. sham)
Genes (15): USP33 TOP2B DGKD FAM76B PPP1R12B PAK3 UBE2T CTTNBP2 TM9SF3 ACTL6B RARB DYNC1I2 NMRK2 GPC4 SNRPA

Column: NRR-18-2482_Suppl2.pdf-37-Unnamed_0; NRR-18-2482_Suppl2.pdf-37-Unnamed_14
Caption: Differentially expressed genes identified in this study (CSCI_8w vs. sham)
Genes (14): FBLN1 CAPZB MAP2 UBE2A PIAS2 FGFR1 JADE1 PIK3C3 ARAF ADCY2 UBE2K NEBL ACTN2 GPR137B

Column: NRR-18-2482_Suppl2.pdf-38-Unnamed_0; NRR-18-2482_Suppl2.pdf-38-Unnamed_14
Caption: Differentially expressed genes identified in this study (CSCI_8w vs. sham)
Genes (13): PPP2R5C RUNX1T1 TNRC6C NRDC VDAC3 ITCH GNB1 PCM1 BRINP1 TP53INP2 MLLT10 RBFOX1 MYH7B

Column: NRR-18-2482_Suppl2.pdf-39-Unnamed_0; NRR-18-2482_Suppl2.pdf-39-Unnamed_14
Caption: Differentially expressed genes identified in this study (CSCI_8w vs. sham)
Genes (12): XRCC5 THOC1 EPB41L2 LIPE TNS1 SLC35H1 MKNK1 DDX1 DNM2 PGM1 CIC RIMS1

Column: NRR-18-2482_Suppl2.pdf-40-Unnamed_0; NRR-18-2482_Suppl2.pdf-40-Unnamed_14
Caption: Differentially expressed genes identified in this study (CSCI_8w vs. sham)
Genes (15): PCNP CNOT4 RFX3 SMARCA2 RAB21 DLGAP4 RIF1 SESN1 CLDND1 KCNN2 HSP90AA1 RSBN1 MID2 SLC4A4 OSTM1

Column: NRR-18-2482_Suppl2.pdf-41-Unnamed_0; NRR-18-2482_Suppl2.pdf-41-Unnamed_14
Caption: Differentially expressed genes identified in this study (CSCI_8w vs. sham)
Genes (10): EXD2 PKP1 SMARCD3 DLG3 MEF2C EPB41L3 FAM135A CCNT2 BZW1 DELE1

Column: NRR-18-2482_Suppl2.pdf-42-Unnamed_0; NRR-18-2482_Suppl2.pdf-42-Unnamed_14
Caption: Differentially expressed genes identified in this study (CSCI_8w vs. sham)
Genes (15): XPO1 TRPM3 FAT1 NFE2L1 RPS5 KAT6A PLOD1 DOP1A GEMIN5 OXCT1 GSK3B TNPO1 RRAGB ULK2 ERC1

Column: NRR-18-2482_Suppl2.pdf-43-Unnamed_0; NRR-18-2482_Suppl2.pdf-43-Unnamed_14
Caption: Differentially expressed genes identified in this study (CSCI_8w vs. sham)
Genes (12): RAB10 SMAP2 KIF3C SSH1 APLP2 GSTP1 YTHDC1 NCOA1 COL16A1 STARD7 EIF3I HADHA

Column: NRR-18-2482_Suppl2.pdf-44-Unnamed_0; NRR-18-2482_Suppl2.pdf-44-Unnamed_14
Caption: Differentially expressed genes identified in this study (CSCI_8w vs. sham)
Genes (10): MECOM CPNE3 MAPRE3 BCORL1 ATRX ZNF213 CD59 CTTN CAD SCAMP1

Column: NRR-18-2482_Suppl2.pdf-45-Unnamed_0; NRR-18-2482_Suppl2.pdf-45-Unnamed_14
Caption: Differentially expressed genes identified in this study (CSCI_8w vs. sham)
Genes (12): SEPHS1 POMGNT1 EPS15 NFX1 CHERP CEACAM6 EIF2AK1 B4GALT1 EPDR1 DNAJA1 DDHD2 MGST2

Column: NRR-18-2482_Suppl2.pdf-46-Unnamed_0; NRR-18-2482_Suppl2.pdf-46-Unnamed_14
Caption: Differentially expressed genes identified in this study (CSCI_8w vs. sham)
Genes (11): NLK HUWE1 PSMC5 NOX4 TMED2 ACHE ATXN7L3 PIGS ZFAND6 FTL TXLNG

Column: NRR-18-2482_Suppl2.pdf-47-Unnamed_0; NRR-18-2482_Suppl2.pdf-47-Unnamed_14
Caption: Differentially expressed genes identified in this study (CSCI_8w vs. sham)
Genes (14): NID2 GMCL1 KHSRP GNAS ADD1 OGFOD1 CNOT3 METTL2A GNAO1 DNM1L MMP2 RTRAF ERGIC2 PHACTR3

Column: NRR-18-2482_Suppl2.pdf-48-Unnamed_0; NRR-18-2482_Suppl2.pdf-48-Unnamed_14
Caption: Differentially expressed genes identified in this study (CSCI_8w vs. sham)
Genes (17): NSFL1C FKBP1A SMOX C3orf18 ATRN DOCK3 EDEM2 PPP1R13B EPB41L1 TMEM40 COQ9 EBF4 DNAAF9 DOCK9 XRN2 CRLS1 DYNLL1

Column: NRR-18-2482_Suppl2.pdf-49-Unnamed_0; NRR-18-2482_Suppl2.pdf-49-Unnamed_14
Caption: Differentially expressed genes identified in this study (CSCI_8w vs. sham)
Genes (12): TESC TASP1 KIF16B ANAPC5 RPL6 SLC23A2 KDM2B TMEM230 CFAP61 SNX5 DZANK1 RPLP0

Column: NRR-18-2482_Suppl2.pdf-50-Unnamed_0; NRR-18-2482_Suppl2.pdf-50-Unnamed_14
Caption: Differentially expressed genes identified in this study (CSCI_8w vs. sham)
Genes (18): PAPOLA TRMT6 BRAP STRN4 FUS NUDC ERP29 LTBP4 NECAP1 FXYD3 PCBP4 PEBP1 RCOR1 HEPH YPEL3 DDX24 MLF2 SLC9A1

Column: NRR-18-2482_Suppl2.pdf-51-Unnamed_0; NRR-18-2482_Suppl2.pdf-51-Unnamed_14
Caption: Differentially expressed genes identified in this study (CSCI_8w vs. sham)
Genes (12): PITPNM2 PABPC4 EFNB1 TNRC6A GLG1 IRAK3 CERS4 GOLGA3 EXOC1 TFAP4 PDPR AARS1

Column: NRR-18-2482_Suppl2.pdf-52-Unnamed_0; NRR-18-2482_Suppl2.pdf-52-Unnamed_14
Caption: Differentially expressed genes identified in this study (CSCI_8w vs. sham)
Genes (15): ALKBH5 SLC26A3 POU4F3 TXNL1 MAP3K20 NRCAM CDV3 RAPGEF4 RBM27 NLRP1 FH SMPX DLD LAMB1 SEL1L3

Column: NRR-18-2482_Suppl2.pdf-53-Unnamed_0; NRR-18-2482_Suppl2.pdf-53-Unnamed_14
Caption: Differentially expressed genes identified in this study (CSCI_8w vs. sham)
Genes (14): PITPNM3 SLC17A6 PSME1 SUPT16H TMEM101 SLC22A17 HECTD1 SPAG7 MYH7 TOX4 PPP2R3C JPH4 HNRNPC ZFHX4

Column: NRR-18-2482_Suppl2.pdf-54-Unnamed_0; NRR-18-2482_Suppl2.pdf-54-Unnamed_14
Caption: Differentially expressed genes identified in this study (CSCI_8w vs. sham)
Genes (12): NUP50 TINF2 UNC13D AGO1 TRPM7 MYL6 CBX5 SEMA6A HDAC6 ADA2 EZR CDC45

Column: NRR-18-2482_Suppl2.pdf-55-Unnamed_0; NRR-18-2482_Suppl2.pdf-55-Unnamed_14
Caption: Differentially expressed genes identified in this study (CSCI_8w vs. sham)
Genes (17): CWF19L1 SORBS1 WHRN HIVEP1 WAC MAP3K1 MSH2 BTAF1 FKBP5 CREM SRPK1 NANS CRAT SUCO EPB41L4B ARCN1 SH2D3C

Column: NRR-18-2482_Suppl2.pdf-56-Unnamed_0; NRR-18-2482_Suppl2.pdf-56-Unnamed_14
Caption: Differentially expressed genes identified in this study (CSCI_8w vs. sham)
Genes (9): SH3GLB1 ITPR3 BRPF3 CDC5L ABL1 HNRNPH3 SIRT1 HSP90AB1 DSP

Column: NRR-18-2482_Suppl2.pdf-57-Unnamed_0; NRR-18-2482_Suppl2.pdf-57-Unnamed_14
Caption: Differentially expressed genes identified in this study (CSCI_8w vs. sham)
Genes (11): NRP1 ABLIM1 FBXL19 SCD SETD1A PALMD BCL7C MACROH2A2 RAB18 PSMD8 WASHC2A

Column: NRR-18-2482_Suppl2.pdf-58-Unnamed_0
Caption: Differentially expressed genes identified in this study (CSCI_8w vs. sham)
Genes (10): TECR NDUFB7 MKNK2 CDC34 ATP5F1D MARCHF2 HNRNPM GADD45B TIMM13 CIRBP

Column: NRR-18-2482_Suppl2.pdf-58-Unnamed_14
Caption: Differentially expressed genes identified in this study (CSCI_8w vs. sham)
Genes (9): ATP5F1D CDC34 GADD45B NDUFB7 TECR TIMM13 MKNK2 CIRBP HNRNPM

Column: NRR-18-2482_Suppl2.pdf-59-Unnamed_0; NRR-18-2482_Suppl2.pdf-59-Unnamed_14
Caption: Differentially expressed genes identified in this study (CSCI_8w vs. sham)
Genes (13): PES1 BCL2L13 SMARCB1 CABIN1 CRKL TBC1D10A PATZ1 GGT1 MFNG SNRPD3 LGALS1 CARD10 MED15

Column: NRR-18-2482_Suppl2.pdf-60-Unnamed_0
Caption: Differentially expressed genes identified in this study (CSCI_8w vs. sham)
Genes (14): DDX17 POLDIP3 GTPBP1 TIMP3 RAB36 PICK1 SEPTIN3 SLC5A1 SBF1 RTCB SNU13 TCF20 TRIOBP PPP6R2

Column: NRR-18-2482_Suppl2.pdf-60-Unnamed_14
Caption: Differentially expressed genes identified in this study (CSCI_8w vs. sham)
Genes (13): POLDIP3 SNU13 RAB36 GTPBP1 RTCB DDX17 PICK1 PPP6R2 SLC5A1 TCF20 SBF1 TIMP3 TRIOBP

Column: NRR-18-2482_Suppl2.pdf-61-Unnamed_0; NRR-18-2482_Suppl2.pdf-61-Unnamed_14
Caption: Differentially expressed genes identified in this study (CSCI_8w vs. sham)
Genes (15): NEFH SUN2 HMGXB4 LMF2 TOM1 THOC5 PACSIN2 CYB5R3 FOXRED2 RBFOX2 AP1B1 RPL3 CABP7 APOL1 MYH9

Column: NRR-18-2482_Suppl2.pdf-62-Unnamed_0; NRR-18-2482_Suppl2.pdf-62-Unnamed_14
Caption: Differentially expressed genes identified in this study (CSCI_8w vs. sham)
Genes (13): DESI1 TNRC6B BRD1 RANGAP1 ACO2 ST13 RBX1 KIAA0930 FKBP3 PRMT5 CERK ZC3H7B EP300

Column: NRR-18-2482_Suppl2.pdf-63-Unnamed_0; NRR-18-2482_Suppl2.pdf-63-Unnamed_14
Caption: Differentially expressed genes identified in this study (CSCI_8w vs. sham)
Genes (13): PPM1A GALNT16 PSMC6 ERH AHSA1 SIX4 EIF5 HIF1A SOS2 SUSD6 SRSF5 TRIM9 ITPK1

Column: NRR-18-2482_Suppl2.pdf-64-Unnamed_0; NRR-18-2482_Suppl2.pdf-64-Unnamed_14
Caption: Differentially expressed genes identified in this study (CSCI_8w vs. sham)
Genes (11): APEX1 ACIN1 DICER1 PSMC1 MTHFD1 PPP4R3A YY1 SLC8A3 ZC3H14 PCNX1 ARHGAP5

Column: NRR-18-2482_Suppl2.pdf-65-Unnamed_0; NRR-18-2482_Suppl2.pdf-65-Unnamed_14
Caption: Differentially expressed genes identified in this study (CSCI_8w vs. sham)
Genes (12): TRPC4AP HNF4A PYGB DCAF11 ZMYND8 BRMS1L UQCC1 NFKBIA NDRG3 CHD8 PLTP PNN

Column: NRR-18-2482_Suppl2.pdf-66-Unnamed_0; NRR-18-2482_Suppl2.pdf-66-Unnamed_14
Caption: Differentially expressed genes identified in this study (CSCI_8w vs. sham)
Genes (14): NFATC2 ADNP SNPH HM13 NELFCD PSMA7 MTG2 DNAJC5 CTSZ ARFGAP1 EEF1A2 RNF24 CSNK2A1 CSTF1
